Paper: PMC11859621
Source: Rummagene, which extracts columns of genes from supplementary tables. Genes are given as human symbols even where the study used another organism, and not in the table's order.

Column: pharmaceutics-17-00170.nxml-Table_4-Formulations; pharmaceutics-17-00170.nxml-Table_5-Formulations; pharmaceutics-17-00170.nxml-Table_6-Formulations
Genes (6): ATP5PF, F2, F3, F5, F7, F8
